Paper: PMC6448992
Gene lists read by software from the paper's tables and supplementary files (Rummagene). Names were converted to human gene symbols, whatever the organism studied; row order is not kept.

Column: 125_2018_4572_MOESM2_ESM.xlsx-ESM_Table_1-Unnamed_4
Caption: and FSIadjBMI were associated with clinical or adipose phenotypes related to IR. There were **1**  (XLSX 50 kb)
Genes (16): BLTP3A, PDGFC, MAP3K19, PEPD, TET2, IRS1, TCF7L2, HIP1, ARL15, PPP1R3B, FAM13A, PPARG, FTO, RSPO3, GRB14, LYPLAL1

Column: 125_2018_4572_MOESM2_ESM.xlsx-ESM_Table_2-Unnamed_3
Caption: and FSIadjBMI were associated with clinical or adipose phenotypes related to IR. There were **1**  (XLSX 50 kb)
Genes (114): CHST8, RHBDD1, ANKRD55, SPDYE5, TET2, SNRPC, SCN1A, SNCA, ANKS1A, RAF1, FAM13A, RPL32, LCT, KCTD15, GSTCD, GARRE1, TAF11, INTS12, VWA2, NUDT3, RAB3GAP2, NCF1, SPDEF, UBXN4, ATRNL1, HIP1, PEPD, RNF146, FHIP2A, ERI1, RSPO3, TRUB1, SPDYE8, PACSIN1, CXCR4, BLTP3A, TMEM144, SCN3A, ITGA2, DHX29, MCM6, COL4A4, TCF7L2, AGFG1, CHD9, LSM14A, ZNF76, FST, NPNT, CLDN23, IRS1, GPI, LYPLAL1, CAND2, NDUFS4, RBL2, MMRN1, SCN2A, TCP11, SCUBE3, ABLIM1, SLC30A10, PPP1R3B, IRX3, BPNT1, TSEN2, AIMP1, TTC21B, ARHGEF38, GPRIN3, ECHDC1, PDGFC, RPS10, MAP3K1, TIMP4, CCSER1, SYN2, MTCL3, GRB14, TNKS, AKTIP, DDX4, AFAP1L2, TBCK, GASK1B, GALNT3, ZRANB3, THEMIS, CSRNP3, R3HDM1, GRIA2, GTF2IRD2, TMEM40, C6orf58, EPRS1, TM4SF20, GTF2IRD2B, DARS1, FTO, MTREX, POM121C, CASTOR2, ILRUN, MFHAS1, GTF2I, MOCS2, IL6ST, RPGRIP1L, MFF, PPARG, SLC38A9, MKRN2, IARS2, TRIM73
